Paper: PMC9437220
Gene lists read by software from the paper's tables and supplementary files (Rummagene). Names were converted to human gene symbols, whatever the organism studied; row order is not kept.

Column: DataSheet1.docx-1-TP53
Caption: Click here for additional data file
Genes (6): CHEK2, KIT, KRAS, MSH6, SDHB, SMAD4

Column: DataSheet1.docx-1-ATM
Caption: Click here for additional data file
Genes (6): EPCAM, MET, MUTYH, NRAS, SDHC, STK11

Column: DataSheet1.docx-1-AKT1
Caption: Click here for additional data file
Genes (5): BRAF, CDH1, GALNT12, PDGFRA, PMS2

Column: DataSheet1.docx-1-BRCA1
Caption: Click here for additional data file
Genes (6): CYP2D6, EGFR, GREM1, PIK3CA, POLD1, PTEN

Column: DataSheet1.docx-1-BRCA2
Caption: Click here for additional data file
Genes (6): BLM, DPYD, ERBB2, MLH1, PMS1, POLE

Column: DataSheet1.docx-1-APC
Caption: Click here for additional data file
Genes (5): BMPR1A, HRAS, MSH2, PTCH1, UGT1A1

Column: pore-28-1610401.nxml--Unnamed_0
Caption: positively correlated with IRF3 and STAT6 expression, but not with STING expression (Figure 1D; **Table 2**)  Correlations between SASP, DDR, and proliferation factors in early gastric cancercGASr = 0.094STINGIRF3STAT6FANCD2TP53BP1RPA2Ki67
Genes (6): FANCD2, IRF3, RPA2, STAT6, STING1, TP53BP1
